Paper: PMC8001334
Source: Rummagene, which extracts columns of genes from supplementary tables. Genes are given as human symbols even where the study used another organism, and not in the table's order.

Column: ijerph-18-02923.nxml--Cytokine
Caption: 1. Finally, methylation of none of clock genes resulted to be associated with BMI (**Table 3**)  Association of BMI with methylation of clock genesBMAL1CLOCKCRY1CRY2PER1PER2PER3
Genes (9): CCL2 CCL3 IL10 IL18 IL2 IL3 IL4 IL6 IL7

Column: ijerph-18-02923.nxml--Log_Clock_Genes
Caption: 1. Finally, methylation of none of clock genes resulted to be associated with BMI (**Table 3**)  Association of BMI with methylation of clock genesBMAL1CLOCKCRY1CRY2PER1PER2PER3
Genes (7): BMAL1 CLOCK CRY1 CRY2 PER1 PER2 PER3
